Gene lists read by software from the paper's tables and supplementary files (Rummagene). Names were converted to human gene symbols, whatever the organism studied; row order is not kept.

Genes (321): ABL1 ACVR1B AKT1 AKT2 AKT3 ALK ALOX12B AMER1 APC AR ARAF ARFRP1 ARID1A ASXL1 ATM ATR ATRX AURKA AURKB AXIN1 AXL BAP1 BARD1 BCL2 BCL2L1 BCL2L2 BCL6 BCOR BCORL1 BCR BRAF BRCA1 BRCA2 BRD4 BRIP1 BTG1 BTG2 BTK CALR CARD11 CASP8 CBFB CBL CCND1 CCND2 CCND3 CCNE1 CD22 CD274 CD70 CD74 CD79A CD79B CDC73 CDH1 CDK12 CDK4 CDK6 CDK8 CDKN1A CDKN1B CDKN2A CDKN2B CDKN2C CEBPA CHEK1 CHEK2 CIC CREBBP CRKL CSF1R CSF3R CTCF CTNNA1 CTNNB1 CUL3 CUL4A CXCR4 CYP17A1 DAXX DDR1 DDR2 DIS3 DNMT3A DOT1L EED EGFR EMSY EP300 EPHA3 EPHB1 EPHB4 ERBB2 ERBB3 ERBB4 ERCC4 ERG ERRFI1 ESR1 ETV4 ETV5 ETV6 EWSR1 EZH2 EZR FANCA FANCC FANCG FANCL FAS FBXW7 FGF10 FGF12 FGF14 FGF19 FGF23 FGF3 FGF4 FGF6 FGFR1 FGFR2 FGFR3 FGFR4 FH FLCN FLT1 FLT3 FOXL2 FUBP1 GABRA6 GATA3 GATA4 GATA6 GID4 GNA11 GNA13 GNAQ GNAS GRM3 GSK3B H3-3A HDAC1 HGF HNF1A HRAS HSD3B1 ID3 IDH1 IDH2 IGF1R IKZF1 INPP4B IRF2 IRF4 IRS2 JAK1 JAK2 JAK3 JUN KDM5A KDM5C KDM6A KDR KEAP1 KEL KIT KLHL6 KMT2A KMT2D KRAS LTK LYN MAF MAP2K1 MAP2K2 MAP2K4 MAP3K1 MAP3K13 MAPK1 MCL1 MDM2 MDM4 MED12 MEN1 MERTK MET MITF MKNK1 MLH1 MPL MRE11 MSH2 MSH3 MSH6 MST1R MTAP MTOR MUTYH MYB MYC MYCL MYCN MYD88 NBN NF1 NF2 NFE2L2 NFKBIA NKX2-1 NOTCH1 NOTCH2 NOTCH3 NPM1 NRAS NSD2 NSD3 NT5C2 NTRK1 NTRK2 NTRK3 NUTM1 P2RY8 PALB2 PARP1 PARP2 PARP3 PAX5 PBRM1 PDCD1 PDCD1LG2 PDGFRA PDGFRB PDK1 PIK3C2B PIK3C2G PIK3CA PIK3CB PIK3R1 PIM1 PMS2 POLD1 POLE PPARG PPP2R1A PPP2R2A PRDM1 PRKAR1A PRKCI PRKN PTCH1 PTEN PTPN11 PTPRO QKI RAC1 RAD21 RAD51 RAD51B RAD51C RAD51D RAD52 RAD54L RAF1 RARA RB1 RBM10 REL RET RICTOR RNF43 ROS1 RPTOR RSPO2 SDC4 SDHA SDHB SDHC SDHD SETD2 SF3B1 SGK1 SLC34A2 SMAD2 SMAD4 SMARCA4 SMARCB1 SMO SNCAIP SOCS1 SOX2 SOX9 SPEN SPOP SRC STAG2 STAT3 STK11 SUFU SYK TBX3 TEK TENT5C TERT TET2 TGFBR2 TIPARP TMPRSS2 TNFAIP3 TNFRSF14 TP53 TSC1 TSC2 TYRO3 U2AF1 VEGFA VHL WT1 XPO1 XRCC2 ZNF217 ZNF703
Column: mmc4.xlsx-Sheet1-Unnamed_3; mmc4.xlsx-Sheet1-Unnamed_6
Caption: Supplementary Table S2

Genes (323): ABL1 ACVR1B AKT1 AKT2 AKT3 ALK ALOX12B AMER1 APC AR ARAF ARFRP1 ARID1A ASXL1 ATM ATR ATRX AURKA AURKB AXIN1 AXL BAP1 BARD1 BCL2 BCL2L1 BCL2L2 BCL6 BCOR BCORL1 BCR BRAF BRCA1 BRCA2 BRD4 BRIP1 BTG1 BTG2 BTK CALR CARD11 CASP8 CBFB CBL CCND1 CCND2 CCND3 CCNE1 CD22 CD274 CD70 CD74 CD79A CD79B CDC73 CDH1 CDK12 CDK4 CDK6 CDK8 CDKN1A CDKN1B CDKN2A CDKN2B CDKN2C CEBPA CHEK1 CHEK2 CIC CREBBP CRKL CSF1R CSF3R CTCF CTNNA1 CTNNB1 CUL3 CUL4A CXCR4 CYP17A1 DAXX DDR1 DDR2 DIS3 DNMT3A DOT1L EED EGFR EMSY EP300 EPHA3 EPHB1 EPHB4 ERBB2 ERBB3 ERBB4 ERCC4 ERG ERRFI1 ESR1 ETV4 ETV5 ETV6 EWSR1 EZH2 EZR FANCA FANCC FANCG FANCL FAS FBXW7 FGF10 FGF12 FGF14 FGF19 FGF23 FGF3 FGF4 FGF6 FGFR1 FGFR2 FGFR3 FGFR4 FH FLCN FLT1 FLT3 FOXL2 FUBP1 GABRA6 GATA3 GATA4 GATA6 GID4 GNA11 GNA13 GNAQ GNAS GRM3 GSK3B H3-3A HDAC1 HGF HNF1A HRAS HSD3B1 ID3 IDH1 IDH2 IGF1R IKBKE IKZF1 INPP4B IRF2 IRF4 IRS2 JAK1 JAK2 JAK3 JUN KDM5A KDM5C KDM6A KDR KEAP1 KEL KIT KLHL6 KMT2A KMT2D KRAS LTK LYN MAF MAP2K1 MAP2K2 MAP2K4 MAP3K1 MAP3K13 MAPK1 MCL1 MDM2 MDM4 MED12 MEF2B MEN1 MERTK MET MITF MKNK1 MLH1 MPL MRE11 MSH2 MSH3 MSH6 MST1R MTAP MTOR MUTYH MYB MYC MYCL MYCN MYD88 NBN NF1 NF2 NFE2L2 NFKBIA NKX2-1 NOTCH1 NOTCH2 NOTCH3 NPM1 NRAS NSD2 NSD3 NT5C2 NTRK1 NTRK2 NTRK3 NUTM1 P2RY8 PALB2 PARP1 PARP2 PARP3 PAX5 PBRM1 PDCD1 PDCD1LG2 PDGFRA PDGFRB PDK1 PIK3C2B PIK3C2G PIK3CA PIK3CB PIK3R1 PIM1 PMS2 POLD1 POLE PPARG PPP2R1A PPP2R2A PRDM1 PRKAR1A PRKCI PRKN PTCH1 PTEN PTPN11 PTPRO QKI RAC1 RAD21 RAD51 RAD51B RAD51C RAD51D RAD52 RAD54L RAF1 RARA RB1 RBM10 REL RET RICTOR RNF43 ROS1 RPTOR RSPO2 SDC4 SDHA SDHB SDHC SDHD SETD2 SF3B1 SGK1 SLC34A2 SMAD2 SMAD4 SMARCA4 SMARCB1 SMO SNCAIP SOCS1 SOX2 SOX9 SPEN SPOP SRC STAG2 STAT3 STK11 SUFU SYK TBX3 TEK TENT5C TERT TET2 TGFBR2 TIPARP TMPRSS2 TNFAIP3 TNFRSF14 TP53 TSC1 TSC2 TYRO3 U2AF1 VEGFA VHL WT1 XPO1 XRCC2 ZNF217 ZNF703
Column: mmc4.xlsx-Sheet1-Unnamed_8
Caption: Supplementary Table S2

Genes (128): AKT1 AKT2 ALK APC AR ARAF AREG ARID1A ATM ATR AURKA B2M BAP1 BCL2 BCOR BRAF BRCA1 BRCA2 CCND1 CCND2 CCND3 CCNE1 CD274 CDH1 CDK12 CDK4 CDK6 CDKN1A CDKN1B CDKN2A CDKN2B CDKN2C CHEK2 CRBN CTNNB1 DNMT3A EGFR EPHA2 EPHA3 ERBB2 ERBB3 ERBB4 ERCC1 ERCC2 ERCC4 ERCC6 EREG ESR1 EZH2 FANCA FANCC FAT1 FBXW7 FGF3 FGF4 FGFR1 FGFR2 FGFR3 FLCN FOXA1 FRS2 GATA3 GNAS HRAS IDH1 IDH2 INPP4B JAK1 JAK2 KDR KIT KRAS LRP1B MAP2K1 MDM2 MDM4 MET MITF MSH2 MSH3 MYC MYCN NF1 NF2 NOTCH1 NOTCH2 NPM1 NRAS NRG1 NTRK1 PAK1 PALB2 PBRM1 PDGFRA PDPK1 PIK3CA PIK3CB PIK3R1 POLE PTCH1 PTEN PTPRD RAC1 RAF1 RB1 RET RICTOR RNF43 SERPINB3 SETD2 SF3B1 SH2B3 SMARCA1 SMARCA2 SMARCA4 SMARCB1 STAG2 STK11 SUZ12 SYK TOP2A TP53 TSC1 TSC2 U2AF1 VEGFA VHL ZNRF3
Column: mmc5.xlsx-Sheet1-Unnamed_19
Caption: Supplementary Table S3

Paper: PMC9463385
